Paper: PMC6157019
Source: Rummagene, which extracts columns of genes from supplementary tables. Genes are given as human symbols even where the study used another organism, and not in the table's order.

Column: v1.xml-Table_1-Point_Mutations_SNVs_Complete_or_Critical_Exon_Coverage_in_70_Genes
Genes (15): AKT1, AR, BRAF, CCNE1, CDK4, ERBB2, ESR1, GNA11, JAK2, KRAS, MLH1, NRAS, PIK3CA, RB1, SMO

Column: v1.xml-Table_1-Unnamed_1
Genes (15): ALK, BRAF, BRCA1, CDK4, CDK6, EZH2, FGFR1, GNAQ, JAK3, MET, MPL, NTRK1, RAF1, RET, SRC

Column: v1.xml-Table_1-Unnamed_2
Genes (13): APC, BRCA2, CCND1, CDK6, CDKN2A, FBXW7, FGFR2, GNAS, KIT, MYC, PDGFRA, RHEB, STK11

Column: v1.xml-Table_1-Unnamed_3
Genes (14): AR, CCND1, CCND2, CDKN2B, EGFR, FGFR1, HNF1A, KIT, KRAS, NF1, PDGFRA, PIK3CA, RHOA, TERT

Column: v1.xml-Table_1-Unnamed_4
Genes (13): ALK, ARAF, CCND2, CTNNB1, FGFR2, FGFR3, HRAS, MAP2K1, NFE2L2, PTEN, RET, RIT1, TP53

Column: v1.xml-Table_1-Unnamed_5
Genes (11): ARID1A, CCNE1, EGFR, FGFR2, FGFR3, IDH1, MAP2K2, NTRK1, PTPN11, ROS1, TSC1

Column: v1.xml-Table_1-Unnamed_6
Genes (10): ATM, CDH1, ERBB2, GATA3, IDH2, MET, NPM1, RAF1, SMAD4, VHL
